Source: Rummagene, which extracts columns of genes from supplementary tables. Genes are given as human symbols even where the study used another organism, and not in the table's order.

Genes (26): TCN1 KRT4 GSTA4 ALDH1A1 SPRR3 MSMB ADH7 HOPX ASNS ALDH3A1 KRT15 BPIFB1 CYP4B1 ARPC3 CSTA DHRS9 ARPC1B GSTA1 ATP12A KRT81 NLRP2 FAM3D KRT13 AKR1B10 GPR15LG CLCA4
Column: ijms-19-01250.nxml--Symbol
Caption: data, we found that 31 genes were specific target of the three identified miRNAs (**Table 7**)  miRNA/mRNA pairs matched on the basis of mRNA and miRNA profiling results9.183ARPC35.372CDH6KLHL24

Genes (29): ARTN SCD AURKA PCDH7 CBS LBH MAD2L1 MALL TMEM79 PCLAF CCN2 UBL3 PTTG1 CPA4 PLAAT4 LCP1 IRS2 ANOS1 FLRT2 IGFBP6 ADCY3 EMILIN2 LETMD1 CDH6 FAP CYBRD1 PIM1 FGFR3 IFIT1
Column: ijms-19-01250.nxml--Cell_Treatments
Caption: data, we found that 31 genes were specific target of the three identified miRNAs (**Table 7**)  miRNA/mRNA pairs matched on the basis of mRNA and miRNA profiling results9.183ARPC35.372CDH6KLHL24

Paper: PMC5979287
